Paper: PMC11571952
Gene lists read by software from the paper's tables and supplementary files (Rummagene). Names were converted to human gene symbols, whatever the organism studied; row order is not kept.

Column: 42466_2024_333_MOESM2_ESM.pdf-33-C1
Genes (6): C2, C6, C7, C5, C4A, C3
